Paper: PMC3172216
Gene lists read by software from the paper's tables and supplementary files (Rummagene). Names were converted to human gene symbols, whatever the organism studied; row order is not kept.

Column: pone.0023082.s004.xls-inc_Egr1m48-C48_Tgfb48-C48_comm-Gene_Symbol; pone.0023082.s002.docx-0-Gene_Symbol
Caption: genes showing concordantly increased, and 15/98 genes showing concordantly decreased, expression (Fig. 3A, and **Table S3**)  The expression of the Egr1/TGFβ overlapping genes.(XLS)  Click here for additional data file
Genes (95): KIF20B GINS2 AVPI1 UBE2C CCNB2 CSE1L TK1 CENPM E2F7 TPX2 DNAJC9 POLA2 PTTG1 NPTX2 PLPP3 CCNA2 SPAG5 PTGFR TRAF3IP2 CKAP2L CDC20 ANGPTL2 ATAD2 EXO1 CEMIP KIF20A GMNN KIF2C MCM4 UHRF1 PFKP PLK4 DEPDC1 AKR1C3 CDT1 SMPDL3A TACC3 TOP2A MAD2L1 DHRS3 PLAU PIMREG DLGAP5 CLEC3B ALDH1A1 CCDC34 STIL C2CD2 NCAPG SELENOP MCM10 POLE2 UBE2T DTL RFC4 BUB1 MCM7 ASPM CDCA7 CEP55 HSPB3 CXCL12 HAS2 CDCA8 CKS1B NDC80 PARPBP MELK PBK FBXO5 NUSAP1 AUNIP H4C3 RRM1 IL17RB AURKA CENPA CCNB1 AURKB LRR1 CENPN STMN1 CDCA5 MCM5 RAD51AP1 SACK1D CDK2 PRC1 DDIAS TTK CDCA3 RFC5 PCLAF TRIP13 ANLN

Column: pone.0023082.s002.docx-1-CLID; pone.0023082.s005.xlsx-EGR1_expression_table_txt-CLID
Caption: The top Egr-1-regulated genes at 24 h and 48 h (p<0.001) are shown in **Tables S1**  Top gene information of Egr1m24-C24 and TGF-β 24-C24 (p-value<0.001) and fold-change larger than two.(DOCX)  Click here for additional data file
Genes (623): CAT KHDC4 TRIP6 KCNG1 GLRX PRICKLE2 AK3 RHOB SPOCD1 ADORA2B ADAM19 CDK5RAP2 MANF MAP3K5 CEMIP SNCAIP LMCD1 TPM1 CDCA8 PTPRN HMOX1 CRLF1 GPNMB HNRNPAB DLGAP5 LSS BOC HMGCS1 CITED2 SYTL2 ABTB3 PTX3 SULF2 TGFBR3 GDF6 LTBP4 TBX2 IGF2 BHLHE40 PLEKHA5 CTSO CH25H F2RL1 KLF9 TNFRSF19 H2AZ1 CEBPD TGFBR2 LIMS1 RAB9A CCL8 EPB41L3 CTPS1 TMPO KRTAP1-5 MAOA CENPV FBXO5 IGFBP5 ADH1A KLF4 NET1 ZFP36 SERPINB6 ITGA3 IFITM3 MUC1 DHCR24 ENPP2 LAMA5 EPSTI1 BUB1 TRIP13 GADD45B MAP3K4 RGS4 PAWR TNFAIP3 UBE2C GLIPR1 CLDN23 ERAP2 MAP3K7CL NFKBIA IFIT2 ZNF521 COL10A1 HAS2 PHYH ACTG2 ANGPT1 PRRX2 CYP1B1 GPR15 SOCS2 RALGDS PAM RAB3IL1 IVNS1ABP TP53I3 LDLR MLPH LGR4 IGDCC4 PLPPR4 SERPINB7 JAZF1 HIBADH PLPP3 UGCG SULF1 KIF21A IGFBP2 ALDH1A3 PODN SEMA3C PLSCR1 POLA2 CD68 FGF13 SCD HELZ2 IFITM1 CDCA7 OLFML1 TENT5C C1R RPS29 CXCL14 MT1F MXD4 C3 UHRF1 PRPS1 GBP2 ZBTB21 MYLIP PRICKLE1 NES COLEC12 HLA-E FAM20C CDKN2B TDG RHOBTB3 DPYD HLA-B TIMP3 TUFT1 TCIM PROS1 P4HA2 BAALC NOP53 CYBRD1 CNTNAP1 ASAP3 SEMA5A FIBCD1 SEMA7A IFNGR1 IL10RB OSBPL6 MAP3K20 ARSD KRT18 ALDH3B1 MAN1A1 CDK2 ANPEP IL11 LTBR CREB3L2 ID3 PCDH18 UBL3 IFIH1 SLC25A19 HSPA2 F2R SPON1 UCK2 CENPA OXTR RNASEH2A CEMIP2 INHBE NETO2 ENPP1 CXCL1 RAI14 APAF1 COMP ADM ATP1B1 CRYAB PTGES LY6E SMPDL3A FZD8 FLRT2 SLC39A8 CKS1B ARL6IP5 LGALS3 UPP1 DLC1 SETBP1 ARHGDIB TPX2 EGR2 ETV4 COL4A1 ADA2 POSTN STC2 MFF IGF2R PSMD2 FNTB RAB11FIP2 CRIP1 PPP1R14A PDGFD RIPOR2 ADAMTS4 MYO10 CCNB1 GAS1 CXCL6 COL8A1 SGSH RPS6KA2 SYNM FGF9 AKR1C3 H4C3 FEN1 SMAD6 SRPX2 SPP1 TK1 IL6 SLC7A5 MCM4 EXOSC8 PLSCR4 LTBP2 LIF PPP1R14C CLDN11 MEIS2 GPX4 CDCA5 EGR1 TNFRSF10B CKAP2 CTSC PTGIS ITGA11 PTGFR CAVIN2 H2BC12 KIF11 POLE3 RECK GPM6B LUM BTBD2 RDH10 ENC1 DNAJC9 SERPINB2 IL1RN ANLN FSTL5 GPAM MAP7 C14orf132 COL4A5 GTSE1 TRIM22 MCM10 ADIRF CCL2 IFIT1 PLIN2 CDC42EP2 RAB38 MMP3 TACC3 TFPI RHBDF1 ASPN FJX1 PRDM1 COL22A1 GFPT2 PLAAT4 OAS2 SQOR IDNK SELENBP1 MICAL2 COL21A1 CAPN5 SOX9 UBASH3B VAMP5 SGCD MAD2L1 PCOLCE2 NPTX2 DGLUCY CALB2 COL8A2 S100A16 TCF4 MPP4 IER3 UBE2S EGFL6 CRABP2 CDCA3 TGM2 MEOX1 ALDH1A1 SERPINE1 PYCARD PDGFRA ALDH3A2 HERC5 PARP9 C1RL DPP4 DCN SRPX SDCBP DKK1 ACP3 DNAJB9 CENPE MCM7 POLE2 FYCO1 RGL1 KITLG KHDRBS3 BGN GSDMD INSIG1 HSPA1A FTH1 PRCP COBLL1 ARHGEF3 GAL PTGS1 CXCL8 NDRG1 TTL LYN KIF20A PMEPA1 PAPPA PDE5A SOD2 NUSAP1 EFHD1 FBN2 PLXDC2 GLI3 LAMA2 PLK4 WEE1 TM4SF1 LDB2 TTK NAP1L3 PLEK2 FN1 SLC20A1 FHL1 CCL20 GGCT DOCK10 IL1R1 CDH2 CPE IFIT3 MGARP KRTAP1-1 IFI35 PLAU FST TNFRSF10D DPYSL2 SPHK1 KIF20B HCST IL6ST CUEDC1 MCM5 ALPL SGCE GINM1 PDGFRL RAD51AP1 FAM43A LRRN3 C1S MSMO1 NEDD4 FOXF2 LMNA DACT1 BMP2K SDF2L1 PARP14 SLC39A14 AKR1B1 SDC1 WSB2 FCGRT SLIT2 E2F7 NOX4 UST CCNA2 CTSK IL17RB AVPI1 PLEKHA4 MATN2 RFC5 NDN EXOSC9 C2CD2 F10 BHLHE22 IRF9 MRPS6 ISG20 BMP4 TFPI2 PTGDS AQP1 DEPDC1 SLC15A3 CXCL12 LRR1 TOP2A HS3ST3A1 KCNJ2 TNFRSF12A NFIL3 UBA7 TCEA3 PMP22 TRIM47 CTSB PCOLCE CSRP1 DAAM2 ID1 TNFRSF11B MELK MTFP1 PSEN2 UAP1 H2BC5 RECQL SERPING1 STC1 SP110 ADAMTS5 FBXO32 CCN4 EPAS1 RFC4 DIO2 MME RRM1 EPHB6 EHD4 EXO1 AUTS2 LMO4 SVIL TNFAIP6 LHFPL6 CXCL2 TNFRSF14 MMP1 GADD45A COL4A2 REV3L TTC39C GLIPR2 CMKLR2 GPX1 LPXN HSPB3 PRDM8 SELENOP ANKRD1 ANGPTL2 SFRP1 CORO1B CDT1 GLS CHN1 IFI44 IRF1 PRC1 RNASET2 CAV1 RAMP1 KIF2C CPA4 IGFBP4 PDGFC NKX3-1 FBLN2 ARMCX1 CPXM2 LRIG3 TRPC6 MSC PSMB10 PFKP MBP UBE2L6 ASPM PTTG1 STOM EXTL1 DHRS3 FUCA1 ATAD2 MX1 KRT7 EVL EHBP1 SC5D SEMA3B OSR2 CLIC6 SERPINF1 SFRP2 FSTL3 COL11A1 TERF1 NQO1 COL7A1 TMEM237 ANAPC13 FKBP11 HSD11B1 IGFBP3 KIT PTH1R ADAMTS1 SLIT3 PHLDA1 STAT1 TWIST1 MRGPRF PDXP CDC20 MPRIP SIPA1L2 CDC42EP4 AOX1 EFEMP1 CNN3 PCLAF LIN9 SAMD11 LAMA4 CASP1 LIPA FBLN1 PPARG HSD17B2 C1QTNF6 SMYD3 STMN1 NAMPT STAT2 S100A10 GMNN SMAD3 SLC9A9 FMOD LARGE1 CNN1 TMEM200A VEGFC MASP1 ZNF395 ADCY4 S100A3 CSE1L AURKB CCNB2 PLOD2 PFKFB4 PSME1 APOD FNBP1 PLGRKT PPP1R13L BAMBI WTAP SMARCA2 S100A4 SPAG5 RABGAP1 HAPLN3 SERPINB1 SLC8B1 APCDD1
